Paper: PMC8242339
Gene lists read by software from the paper's tables and supplementary files (Rummagene). Names were converted to human gene symbols, whatever the organism studied; row order is not kept.

Column: fgene-12-680633.nxml--KDM
Caption: The roles of each KDM in normal biology and cancer is described below and **Table 1**  Summary of KDMs reported to be significant in cancerKDM1AKDM1BKDM2AKDM2BKDM3AKDM3BKDM3CKDM4AKDM4BKDM4CKDM4DKDM4EKDM5AKDM5BKDM5CKDM5DKDM6AKDM6BKDM7AKDM8
Genes (20): JMJD1C, KDM1A, KDM1B, KDM2A, KDM2B, KDM3A, KDM3B, KDM4A, KDM4B, KDM4C, KDM4D, KDM4E, KDM5A, KDM5B, KDM5C, KDM5D, KDM6A, KDM6B, KDM7A, KDM8
